Paper: PMC11210444
Gene lists read by software from the paper's tables and supplementary files (Rummagene). Names were converted to human gene symbols, whatever the organism studied; row order is not kept.

Column: crc-24-0026-s02.xlsx-S6_TP53_validation_SNVs-Unnamed_13
Genes (62): AATF, ADGRL2, ALOX5AP, ASIC2, AURKA, CACNA2D3, CD180, CDH11, CDH13, CNTN1, CPNE8, CSF1, CTNNA2, DNAJC1, DRC8, DYNLRB2, EIF3D, ESR1, FAM114A1, FBLN2, FBXO28, FER, FGFR2, GNAI3, HLA-F, IRF8, LDB2, MAMDC2, MRPS23, MSI2, NBAS, NEK2, NPAS3, NQO1, OPRM1, PLA2G7, PLCB1, PRR16, PTPRU, RAB17, RBFOX1, RDM1, RGL1, RGS17, SLC39A10, SMYD3, SORBS1, SPOCK1, SYNRG, TACC2, TAF15, TMEM232, TXNRD1, URB2, USH2A, WARS2, WASF2, WFDC1, WWOX, XPC, ZBTB8A, ZNF385D

Column: crc-24-0026-s02.xlsx-S7_PIK3CA_validation_SNVs-Unnamed_13
Genes (56): ABTB2, ACTR3, ACTRT2, ATP8A2, BCAS1, CAPRIN1, CDC7, CLCA2, CMPK2, COL13A1, CTNNA3, DCC, DCT, DOK6, E2F7, EGR2, EPC1, ETS2, FAM9B, GFRA1, GLI3, GRIA4, GRIP1, IQCH, IRF8, KCNB2, KDM4C, LPAR1, LPIN1, LRATD1, LRRC30, LRRN1, MAP3K7, MGAT5, MINK1, MSANTD4, MTCL1, MTPN, NAT10, PPP2R3B, RBFOX1, RBM6, SCIN, SEMA3E, SEMA6D, SH3BP4, SLC38A1, SLC39A11, SNX13, SULF1, TARS1, TBC1D22A, TFEB, VIPR2, YBX3, ZNF195
